Gene lists read by software from the paper's tables and supplementary files (Rummagene). Names were converted to human gene symbols, whatever the organism studied; row order is not kept.

Genes (5): AIM2 IFIH1 TLR3 TLR9 ZBP1
Column: fimmu-16-1725717.nxml-Table_1-Sensor

Paper: PMC12738328
